Paper: PMC10657417
Gene lists read by software from the paper's tables and supplementary files (Rummagene). Names were converted to human gene symbols, whatever the organism studied; row order is not kept.

Column: 41419_2023_6277_MOESM2_ESM.xlsx-PRIMER-Unnamed_2
Caption: YAP, TAZ, TAZ-AS202 #**1**  Supplementary Table 1
Genes (29): YAP1, FOSL2, RPA2, TCF7, GNG4, CEP57, CLTCL1, PEX10, E2F1, JUNB, SRC, POLR1F, SMURF2, TMX1, EPHB2, ROR1, NR4A1, SFRP1, ROCK2, SMAD7, SYT12, GTF2A1, TNRC6C, HLTF, SYT13, RBSN, RPS7, SLC1A5, SP6

Column: 41419_2023_6277_MOESM2_ESM.xlsx-PRIMER-Unnamed_8
Caption: YAP, TAZ, TAZ-AS202 #**1**  Supplementary Table 1
Genes (26): RPA2, PEX10, TCF7, SLC1A5, ROR1, NR4A1, RBSN, GTF2A1, ROCK2, SMAD7, SFRP1, SYT12, POLR1F, CLTCL1, TNRC6C, EPHB2, CCN2, CEP57, SP6, FOSL2, JUNB, GNG4, TMX1, SMURF2, SYT13, HLTF

Column: 41419_2023_6277_MOESM2_ESM.xlsx-Ab-Unnamed_2
Caption: YAP, TAZ, TAZ-AS202 #**1**  Supplementary Table 1
Genes (9): E2F1, SP1, SMAD4, EGR1, GTF3A, PCBP1, YAP1, TEAD4, EPHB2
